Paper: PMC10640646
Gene lists read by software from the paper's tables and supplementary files (Rummagene). Names were converted to human gene symbols, whatever the organism studied; row order is not kept.

Column: 41598_2023_46335_MOESM1_ESM.docx-0-Primer
Caption: gene − (Ct of GAPDH). The sequence of primers is listed in Supplementary Table **S1**  Supplementary Table S1
Genes (5): RHBDL1, ADD3, SLC9A9, GAPDH, GRHPR

Column: 41598_2023_46335_MOESM2_ESM.docx-0-Gene
Caption: to study the prognostic significance. Initially, 11 prognostic-associated candidate DEGs were identified (Supplementary Table **S2**)  Supplementary Table S2
Genes (11): RBM17, KLF13, LRRC8B, RHBDL1, SLC9A9, GRHPR, SCAMP2, ZCCHC24, ARHGAP22, ADD3, COX4I1
